Paper: PMC8152936
Gene lists read by software from the paper's tables and supplementary files (Rummagene). Names were converted to human gene symbols, whatever the organism studied; row order is not kept.

Column: fimmu-12-655655.nxml--ligand
Caption: the ligand-receptor relationship that these DEGs participate in, we obtained the cell-to-cell interaction ( **Table 1**)  The cell-to-cell interactions of differentially expressed genes involvedCXCR3CXCR4CXCR2CXCL12AREGIGF1RCKLFPGFVEGFAVEGFBPDGFD
Genes (8): DPP4, ICAM1, LRP6, CXCL3, CXCL12, IGF1, PDGFRB, NRP1

Column: fimmu-12-655655.nxml--receptor
Genes (11): VEGFB, PGF, IGF1R, CXCR2, VEGFA, CXCL12, CXCR4, AREG, CXCR3, CKLF, PDGFD
